Gene lists read by software from the paper's tables and supplementary files (Rummagene). Names were converted to human gene symbols, whatever the organism studied; row order is not kept.

Genes (6): CCL5, CCL8, CXCL12, ICAM1, IL6, MMP3
Column: jcmm0019-0734-sd1.docx-0-Gene_Symbol
Caption: reference gene and time-matched DMSO-treated cells as calibrators. The primers used are listed in **Table S1**

Paper: PMC4395188
